Gene lists read by software from the paper's tables and supplementary files (Rummagene). Names were converted to human gene symbols, whatever the organism studied; row order is not kept.

Genes (246): AANAT ADA ADCY1 ADIPOQ ADORA1 ADORA2A ADRA1A ADRA1B AGRP AHCY AHR AK5 ANK3 ARRDC1 ASCL1 ASMT ATF4 ATF5 ATOH7 BANK1 BHLHE40 BHLHE41 BMAL1 BMAL2 BTBD9 BTRC C1orf54 C3orf18 CALCOCO2 CARTPT CAVIN3 CCAR2 CDH23 CDK4 CHRNB2 CIART CIPC CLDN4 CLOCK CPT1A CREB1 CREM CRH CRTC1 CRY1 CRY2 CSNK1D CSNK1E CTSF CTSS DBP DDC DNAJC16 DRD1 DRD2 DRD3 DRD4 DYRK1A ECE1 EGR1 EGR3 EP300 EZH2 F7 FABP5 FAM3D FBXL13 FBXL3 FBXW11 FEV FOXA2 GABBR1 GABRA1 GATA2 GATA3 GFPT1 GHRH GHRL GNA11 GNAI2 GNAQ GPRC5B GRB10 GSK3B HCK HCRTR2 HDAC1 HDAC2 HDAC3 HEBP1 HNF1B HNRNPD HNRNPU HS3ST2 HTR1A HTR1B HTR1D HTR2A HTR2C HTR7 ID2 ID3 ID4 INSM1 ISM1 ITPKB JUN JUND KANK1 KCND2 KCNH2 KCNH7 KCNK2 KCNK3 KCNN3 KDM5A KLF10 KLF9 KLHL29 KMT2A LEP LGR4 LMX1B LRPPRC MACROD2 MAGEL2 MAOA MAPK10 MAPK8 MAPK9 MC3R MDFIC METTL3 MTA1 MTNR1A MTNR1B MTTP MXD3 MYBBP1A MYCBP2 NAGLU NAMPT NCOA2 NCOR1 NFIL3 NGFR NKX2-1 NKX2-2 NLGN1 NMS NOCT NOS2 NPAS2 NPS NPY2R NR1D1 NR1D2 NR1H3 NR2F6 NR3C1 NRIP1 NT5C2 NTN1 NTRK1 NTRK3 OPN3 OPN4 OPN5 OPRL1 PAX4 PCYOX1 PER1 PER2 PER3 PFKFB4 PHLPP1 PML PPARA PPARG PPARGC1A PPP1CA PPP1CB PPP1CC PREPL PRF1 PRKAA1 PRKAA2 PRKCG PRKDC PRKG2 PRMT5 PROK1 PROK2 PROKR2 PROX1 PSPC1 PTEN PTGDS PTPRJ PTPRM RABGAP1L RAI1 RBM19 RBM4 RBM4B RELB RERE RHO RNF123 RNF157 ROCK2 RORA RORB RORC SERPINE1 SETX SFPQ SH3BP2 SIK1 SIN3A SIRT1 SIX3 SLC6A2 SLC6A4 SOX14 SREBF1 STAR SUV39H2 TH THRAP3 TIMELESS TNFRSF11A TOP1 TOP2A TP53 TPH1 TPH2 TSHZ1 TYMS UBE2B UBE3A USP2 USP7 ZBTB16 ZCCHC7 ZFHX3
Column: media-2.xlsx-Table_S1-Table_S1_List_of_circadian_genes_analyzed_in_this_study_and_the_sources_of_evidence_reporting_the_gene_s_relevance_in_circadian_cycles; media-2.xlsx-Table_S1-Unnamed_1
Caption: genes were identified by a combination of literature search, expert knowledge, and existing annotations (**Table S1**)

Genes (180): AANAT ADA ADIPOQ ADRA1A ADRA1B AGRP AHCY AHR AK5 ARRDC1 ASMT ATF4 ATF5 BANK1 BHLHE40 BMAL1 BMAL2 BTBD9 BTRC C3orf18 CALCOCO2 CARTPT CAVIN3 CCAR2 CDH23 CHRNB2 CLDN4 CLOCK CPT1A CREB1 CREM CRH CRTC1 CRY2 CSNK1D CSNK1E CTSF DBP DNAJC16 DRD1 DRD2 DRD3 DRD4 DYRK1A ECE1 EGR1 EGR3 EP300 EZH2 F7 FABP5 FAM3D FBXL13 FBXW11 FEV FOXA2 GATA2 GATA3 GHRH GNA11 GNAI2 GNAQ GPRC5B GSK3B HCK HDAC2 HDAC3 HEBP1 HNRNPD HNRNPU HS3ST2 HTR1A HTR2C ID2 ID3 ID4 INSM1 ISM1 JUND KANK1 KCND2 KCNH2 KCNN3 KDM5A KLF9 KLHL29 LEP LGR4 LRPPRC MACROD2 MAOA MAPK10 MAPK8 MAPK9 MDFIC METTL3 MTNR1A MXD3 MYBBP1A MYCBP2 NAGLU NAMPT NCOA2 NCOR1 NGFR NKX2-1 NKX2-2 NLGN1 NOCT NOS2 NPY2R NR1D1 NR2F6 NR3C1 NRIP1 NT5C2 NTN1 NTRK1 NTRK3 OPN3 OPRL1 PAX4 PCYOX1 PER3 PFKFB4 PHLPP1 PPARA PPARG PPP1CA PPP1CB PPP1CC PREPL PRKCG PRKDC PRKG2 PRMT5 PROK1 PROK2 PROKR2 PTGDS RABGAP1L RAI1 RBM19 RBM4 RBM4B RELB RERE RHO RNF123 RNF157 ROCK2 RORA RORB SERPINE1 SETX SFPQ SH3BP2 SIK1 SIN3A SIX3 SLC6A4 SOX14 SREBF1 STAR SUV39H2 TH THRAP3 TIMELESS TNFRSF11A TOP2A TPH1 TPH2 TSHZ1 TYMS UBE2B UBE3A USP7 ZBTB16 ZCCHC7 ZFHX3
Column: media-2.xlsx-Table_S2-Unnamed_5; media-2.xlsx-Table_S2-Unnamed_6
Caption: genes were identified by a combination of literature search, expert knowledge, and existing annotations (**Table S1**)

Genes (61): AANAT ADCY1 ADIPOQ ADORA1 ADRA1A ANK3 ATOH7 BHLHE41 BMAL2 BTBD9 C1orf54 CDH23 CIPC CLOCK CRY1 CTSS DDC DNAJC16 DRD3 DRD4 FBXL3 GABBR1 GATA2 GATA3 GSK3B HTR1B HTR2A HTR7 ID4 ITPKB KCNH7 KDM5A KMT2A LMX1B MACROD2 MAPK9 MTTP MXD3 MYBBP1A NFIL3 NR1D2 NR2F6 NRIP1 OPN3 OPN4 PER1 PER2 PHLPP1 PML PPARA PPP1CC PRKG2 PTEN PTPRJ RBM19 ROCK2 SIRT1 TNFRSF11A TSHZ1 USP7 ZFHX3
Column: media-2.xlsx-Table_S5-Unnamed_4
Caption: genes were identified by a combination of literature search, expert knowledge, and existing annotations (**Table S1**)

Genes (26): ASCL1 ATOH7 BHLHE41 BMAL2 CDK4 CRY1 DRD2 FAM3D FBXL3 GPRC5B HDAC1 HEBP1 KCNH7 KCNK3 MYBBP1A MYCBP2 NR1D2 OPN3 OPRL1 PER2 RBM19 SIRT1 TIMELESS TP53 USP2 ZBTB16
Column: media-2.xlsx-Table_S11-Unnamed_4; media-2.xlsx-Table_S11-Unnamed_5
Caption: genes were identified by a combination of literature search, expert knowledge, and existing annotations (**Table S1**)

Paper: PMC9915721
